Gene lists read by software from the paper's tables and supplementary files (Rummagene). Names were converted to human gene symbols, whatever the organism studied; row order is not kept.

Genes (10): CCL20, CCL7, GCH1, IL1B, LIF, LYN, NAMPT, NOD2, SLC7A2, TNFRSF1B
Column: OMCL2022-2481071.nxml--Gene
Caption: (SLC7A2, LIF, NAMPT, IL-1β, NOD2, CCL20, CCL7, TNFRSF1B, LYN, and GCH1) (Figure 4(b) and **Table 1**  Top 10 inflammatory response-associated genes in IDDCCL20CCL7GCH1IL1BLIFLYNNAMPTNOD2SLC7A2TNFRSF1B

Paper: PMC9526649
